Gene lists read by software from the paper's tables and supplementary files (Rummagene). Names were converted to human gene symbols, whatever the organism studied; row order is not kept.

Genes (17): AKAP8L, ANAPC1, CD1C, CDC25B, CTSB, DGCR6L, DHX32, FH, FOXN2, MRPS15, MRPS18A, NFKBIA, PIK3R2, STX16, TGFBRAP1, ZFR, ZMYM6
Column: CEJI-47-47901.nxml--Symbol
Caption: After feature selection of 1205 DEmRNAs, 17 important DEmRNAs were obtained (**Table 4**)  17 important DEmRNAs after feature selectionCDC25BCTSBANAPC1PIK3R2DHX32TGFBRAP1FHMRPS18AAKAP8LMRPS15ZFRCD1CFOXN2DGCR6LNFKBIASTX16ZMYM6

Paper: PMC9896983
